Paper: PMC12652644
Gene lists read by software from the paper's tables and supplementary files (Rummagene). Names were converted to human gene symbols, whatever the organism studied; row order is not kept.

Column: ijms-26-11154.nxml-Table_2-Antigen
Genes (6): CNR1 CNR2 FAAH GPR55 MGLL NAPEPLD
